Gene lists read by software from the paper's tables and supplementary files (Rummagene). Names were converted to human gene symbols, whatever the organism studied; row order is not kept.

Genes (320): A4GALT ABL1 ACTB ACTN1 ADCY9 AGPAT2 AHCY AKT1S1 ALDH3B1 ANKRD1 AP1M1 APC2 APOL2 ARFGAP1 ARID3A ARMC6 ARRDC1 ASAP3 ASCC2 ASTN2 ATOH8 ATP13A1 BBC3 BCAM BCL2L1 BCL6 BCR BICRA BID BIN3 BMP2 BMP4 BSG C19orf25 C3 CABIN1 CACNG6 CACTIN CARD11 CARM1 CATSPERB CAV1 CCDC124 CD320 CD44 CDC42EP1 CENPB CIZ1 CLCF1 CLPB CLTCL1 CNN2 COL18A1 COMT CRIP2 CSRNP1 CTDNEP1 CTU1 CX3CL1 CXCL3 CXXC5 CYB5R3 CYBC1 CYP4F12 CYP4F8 DCAKD DDRGK1 DGCR2 DNM2 DPP7 DPP9 DUS2 ECH1 EEF1D EEF1G EEF2 EFNA1 EHD2 EIF3D EIF3G ELL ELL2 EML3 EMP1 ENG ENTPD5 EPOR ESRRA FBXO32 FBXO46 FCGRT FLT3LG FOXK1 FST FZD10 FZD4 FZD8 GADD45B GALK1 GBP2 GFPT2 GIPC1 GLI4 GMEB2 GOLIM4 GPAA1 GPR20 GRINA GRWD1 GTF2F1 GYS1 HEY1 HHIPL2 HLX HM13 HMG20B HOMEZ HPR HRC ID1 ID3 ID4 IER5L IGFBP6 IGFBP7 INSR IPO4 IRF2BPL JUNB KCNK6 KCTD11 KDELR1 KEAP1 KLB KREMEN2 KRI1 KXD1 LCAT LGMN LIF LRFN4 LRIG1 LRP10 LRRC8A LSR LTA LTBP3 LTBP4 LYL1 MAP2K2 MAP3K11 MAPK12 MAPK4 MAPKAPK2 MARVELD2 MATN2 MED16 MIDN MKNK2 MPST MRTFA MTG2 MUC1 MYC MYRFL NACC1 NACC2 NAV2 NBEAL2 NCLN NFKBIA NIBAN2 NOG NOP53 NR1H2 NR2F6 NUCB1 NUDT4 NUP214 OPA3 OSGIN2 OXA1L PDE8B PDLIM2 PGF PGLS PGPEP1 PIEZO1 PIH1D1 PITPNC1 PLCB3 PLCD3 PLEC PLIN3 PLOD1 PLXNB2 POLDIP3 POLRMT PPP1R13L PRAF2 PRKACA PRKD2 PRRX1 PRSS23 PVR RAB3IL1 RARA RASD1 RAVER1 REEP6 RELA RELT RGL3 RGS19 RIN3 ROM1 RPL10 RPL13A RPL28 RPL3 RPL7A RPL8 RPLP0 RPS15 RPS2 RPS28 RTF2 SAMD11 SBNO2 SCAMP2 SCAMP4 SCARF2 SEC14L2 SEMA3F SEMA4B SERPINA3 SERTAD1 SFN SH3BP1 SHB SIX4 SKIC2 SLC12A4 SLC16A9 SLC20A2 SLC25A1 SLC26A6 SLC35E1 SLC44A2 SLC6A8 SLC7A5 SMAD6 SMAD9 SMOX SNAI1 SPNS1 SPOUT1 SPPL2B ST6GALNAC4 STAT5A STK11 SULF2 SURF6 SUSD2 SYDE1 TAB1 TAPBP TBC1D22A TCIM TECR TFEB TGFB1 TGFB1I1 TICAM1 TIMP3 TINAGL1 TJP2 TM9SF1 TM9SF4 TMC6 TMEM109 TMEM150A TMEM161A TMEM63A TNS2 TOB2 TOR4A TRABD TRIM27 TRIM47 TRIP10 TRMT1 TRPC4AP TSC22D4 TXN2 TXNRD2 TYK2 UBA52 UNC13D UPF1 USF2 USP20 VCAN VMAC WASF2 WDR24 WNK4 YBX3 YJU2 ZBTB7A ZC3H12A ZDHHC9 ZFP36L2 ZFYVE1 ZHX3 ZNF317 ZNF358 ZNF579 ZNF581 ZNF787
Column: oncotarget-06-6267-s002.xlsx-140527_cd44Cutoff_txt-ID1-M
Caption: length with each cell surface marker mRNA was used to build a coexpression module (**Table S1**)

Genes (441): ABHD4 ABI3 ACSBG1 ACVRL1 ADAMTSL2 ADAP2 ADCY2 ADCY4 ADCYAP1R1 ADGRA1 ADGRB2 ADGRB3 ADGRF5 ADIRF ADORA3 AGBL3 AIRE AK8 ALDH1L1 ALKBH7 ALOX5AP AMER2 ANKRD33 AOAH APC2 APCDD1 APLN APLNR APOE APOLD1 AQP1 AQP4 ARC ARHGEF26 ARHGEF6 ARL8A ARMH4 ASAP3 ASCL1 ASTL ASTN1 ASTN2 ATOSB ATP13A4 ATP1A2 ATP1B2 ATP6V0E2 ATP6V1G2 BAALC BBOX1 BCAN BHLHA15 BIN1 BRINP2 C1QA C1QB C1QC C1QTNF5 C1orf162 C20orf144 C9orf50 CABP7 CACNA1A CACNG7 CADM4 CARMIL3 CASQ1 CCDC3 CCL4 CD14 CD163 CD300LF CD34 CD4 CDC42EP4 CDH5 CEND1 CFAP61 CFP CHRNE CIITA CIMAP3 CLDN5 CLEC14A CLEC4E CLIP3 CLU CMTM5 CNGA3 CNTFR CNTN2 COL20A1 COL5A3 COX4I2 COX7A1 CPNE5 CRISPLD1 CRMP1 CRYAB CSF1R CSF3R CSPG5 CST3 CTNNA2 CTNND2 CXCL16 CXCR2 CYP46A1 DBX2 DCLK2 DDR1 DENND2B DIPK2B DLEC1 DLG4 DLL1 DNAAF19 DNAH9 DNAI7 DNAJB2 DNALI1 DPEP2 DPP6 DPYSL2 DTNA ECE2 ECM2 ELN EMCN EMID1 EMX2 ENKUR EPCIP ESAM EXOC3L1 F3 FAIM2 FAM107A FAM110B FAM135B FAM181A FAM3D FAM47C FCER1G FCGR1A FCGR3A FEZ1 FGD2 FGF1 FGL2 FGR FHL1 FIBIN FMN2 FNDC4 FOLR2 FOXJ1 FPR1 FXYD1 FXYD6 FYN GAL3ST3 GALNT15 GATM GFAP GGT5 GGTA1 GHRL GIMAP4 GIMAP5 GIMAP6 GIPR GJA4 GLIS3 GNG7 GPBAR1 GPM6A GPM6B GPR12 GPR151 GPR25 GPR37L1 GPR62 GPR75 GPR78 GPRC5B GRAMD2B GRIA2 GRIA3 GRIK1 GRIK4 GRIN2C GRM3 GSG1L HBB HCAR2 HCK HCST HEPACAM HEYL HIGD1B HOPX HSD17B14 HSPB2 HVCN1 ID4 IGSF11 IGSF6 IL17D IL18BP IL33 IRAG1 IRF9 ITGAM ITGAX ITM2C ITPKB JAKMIP2 KANK3 KCNA2 KCNC1 KCNIP1 KCNJ10 KCNJ2 KCNK13 KCNMB1 KLHDC8A LAMA2 LCE1A LCE1F LDHAL6B LFNG LGALS9 LGI4 LILRA4 LILRB2 LILRB4 LIX1 LMOD1 LPAR5 LRP3 LRRC25 LRRC4B LRRC4C LST1 LTC4S LY6G5C LYLDT1 LYNX1 MAOB MAP1A MAP1LC3A MAP6 MAPK8IP1 MASP1 MFSD2A MLC1 MMD2 MMRN2 MORN5 MRAS MRO MS4A7 MT3 MYH7 NACAD NANOS3 NAPSA NCALD NCAM1 NCAN NDRG2 NDRG4 NDST1 NEK11 NKAIN3 NLGN3 NLRP3 NME5 NOTCH4 NOVA1 NOVA2 NPAS3 NPFFR1 NPPA NRXN2 NTN1 NTRK2 NTRK3 NTSR2 OLFM2 OLIG1 OLIG2 OMG OR2T2 OR6M1 OTOS OXT P2RX2 P2RY12 PACRG PADI2 PALD1 PAMR1 PCDH12 PCDH17 PEA15 PEBP4 PEX10 PGAM2 PHACTR3 PI16 PLA2G4C PLA2G5 PLEKHB1 PLPPR4 PLXDC1 PLXDC2 PMP2 PNMA2 PPP1R1B PPP2R2B PRAF2 PRAM1 PSD2 PTGDS PTN PTPRZ1 QKI RAMP1 RASGRP3 RASSF2 RBM22 RCC1 REEP2 RFTN2 RFX4 RGCC RGMA RGS1 RHOB RHOU RNF151 ROBO4 ROM1 RSPH1 RTBDN RXFP3 S100A2 S100B SCD5 SCIN SCN2B SCRG1 SDS SEC14L2 SERPING1 SEZ6 SFXN5 SH3BP2 SHISA4 SIGLEC10 SIGLEC8 SIRPB1 SLC11A1 SLC15A2 SLC1A3 SLC20A2 SLC22A17 SLC24A4 SLC25A18 SLC2A5 SLC34A3 SLC35F1 SLC38A3 SLC39A12 SLC43A2 SLC49A3 SLC4A4 SLC52A3 SLC6A1 SLC8A1 SLCO2B1 SLITRK3 SLN SMARCD3 SMOX SNN SORBS1 SOX8 SPARCL1 SPINK7 SPNS2 SPRR1A SRGAP3 STAB1 STAC2 STMN2 STMN4 SUMF2 SYT11 SYT17 SYTL4 TBXAS1 TBXT TCEAL2 TCEAL7 TFEB THTPA TIPE2 TMCC3 TMEM127 TMEM176A TMEM176B TMEM178A TMEM38A TMEM59L TMEM86A TMIE TNFRSF10C TNXB TREM2 TREML1 TRIM72 TRIM9 TSC22D4 TTYH1 TTYH2 TYROBP USF2 VSIG4 VSIR VSX1 VWF VXN WDFY4 WNT7A ZBTB16 ZMYND12 ZMYND15 ZSCAN1
Column: oncotarget-06-6267-s002.xlsx-140527_cd44Cutoff_txt-GFAP-M
Caption: length with each cell surface marker mRNA was used to build a coexpression module (**Table S1**)

Genes (487): ABCD2 ABHD8 ABLIM1 ABLIM2 ABRAXAS1 ACACB ACOT6 ACSBG1 ACSL6 ACSS1 ACTN2 ADCYAP1R1 ADGRA3 ADGRB2 ADGRB3 ADHFE1 ADRB1 AHCYL1 AIFM3 ALDH1L1 ALDH6A1 AMER2 AMOT ANGPTL1 ANK2 ANKFN1 APC AQP4 AQP6 AR ARAP2 ARHGAP32 ARHGEF10L ARHGEF26 ARHGEF6 ARL8A ARMC2 ARNT2 ARSF ASTN1 ATP10A ATP13A4 ATP1A2 ATP1B2 B3GLCT BBOX1 BBS1 BBS2 BCAR3 BCKDHB BCLAF3 BDH2 BMAL1 BMPR1B BOC BRINP2 C19orf44 C1QTNF5 C6orf15 CA4 CA5B CAB39L CACHD1 CAMK2B CAMK2G CAPS2 CARMIL1 CASQ1 CATSPER3 CAVIN2 CBFA2T2 CCDC121 CCDC177 CCDC190 CCDC40 CCDC81 CCL24 CDC42EP4 CDH20 CDH4 CDIP1 CECR2 CEP83 CFAP126 CFAP184 CFAP418 CFAP43 CFAP52 CHST5 CIPC CKMT2 CLDN10 CLDN5 CLEC9A CLIC5 CMTM4 COQ10A CORO2B CPE CRIP3 CSPG5 CST3 CST5 CSTPP1 CTH CTNNA2 CTSF CYP46A1 DAAM1 DAGLA DAPK1 DBX2 DDIT4L DENND2B DGLUCY DLEC1 DMD DNAH7 DNAI7 DNAJB2 DPF2 DRC2 DRC3 DTNA DTX1 DYNC2H1 DZANK1 ECI1 EDN3 EDNRB EFCAB12 EFCAB6 EGFR ELOVL2 ELP4 EMID1 EMILIN3 EMX1 EMX2 ENKUR ENTREP1 EPB41L4A EPM2A ERBB4 ERBIN ESRRG ETNPPL EXPH5 EYA2 EZR FAM107A FAM167A FAM181A FAM184A FAM81A FAT3 FAXDC2 FBXL7 FGF1 FGFR3 FMN2 FNBP1L FOXJ1 FXYD1 GABRG1 GAS2L1 GATD1 GHRL GJA1 GKAP1 GLI2 GLIPR1L2 GMPR GPR37L1 GPR75 GPRC5B GRAMD1C GRAMD2B GRIK1 GRIN2C GRM1 GSG1L GSTM5 GZF1 HEATR4 HEPACAM HERC6 HES1 HIF3A HOGA1 HOPX HSD17B14 HSD17B6 HVCN1 HYDIN ICA1L ID4 IFI44L IFT140 IL17D IQCK IQUB ITGB8 ITPKB IZUMO4 KANK3 KAT2B KATNIP KBTBD4 KCNA2 KCNJ10 KCNJ6 KCNN2 KCTD1 KIF21A KLF15 KLF9 KLHDC1 KLHDC9 KLHL25 KLHL26 KNDC1 LFNG LGI1 LGI4 LGR6 LHFPL6 LIFR LIX1 LMO3 LMOD1 LPIN2 LRP4 LRRC43 LRRC51 LRRC56 LRRC75A LYLDT1 LYNX1 LYPD6 MAB21L1 MAEL MAP6 MASP1 MAST4 MED29 MED9 MEOX2 MMP28 MORN5 MPL MPPED2 MROH7 MTARC2 MTERF2 MTMR3 MYBPC1 MYH7B MYO5C NADK2 NCAN NCOA1 NDP NDRG2 NDRG4 NEK11 NELL2 NFIA NFIX NHSL1 NME9 NPAS3 NPHP1 NPNT NPY2R NR2E1 NR3C2 NRG3 NRL NTRK3 NTSR2 ODAD1 OLFM2 OLFM4 OPLAH OSBPL2 OSBPL6 OTOS P2RY1 P2RY14 PACRG PAPLN PAQR6 PAQR8 PARD3B PAX6 PBXIP1 PCDH19 PCDH8 PCDH9 PEBP4 PER1 PGAM2 PHKG1 PHYHD1 PHYHIPL PI16 PIPOX PLA2G4C PLA2G5 PLAAT5 PLCH1 PLEKHA7 PLEKHG1 PLIN1 PLPPR4 PNMA2 PON2 POU3F2 POU6F1 PPARGC1A PPFIA1 PPM1K PPP1R1B PPP1R1C PPP2R5A PRDM11 PRDM16 PRDM5 PRELID3A PRELP PRODH PSD2 PTPRA PTPRB PURG PYGM RAB37 RABL2A RAET1G RANBP3L RASA4 RASGRP1 RASGRP2 RAVER2 RDH12 RDH5 REEP2 REEP5 RFTN2 RFX2 RFX4 RGCC RGMA RGN RGS12 RGS20 RGS9 RIBC1 RIC3 RIDA RIPOR2 ROBO2 ROBO3 RORB RSPH1 RSPH14 RSPH4A RTL5 RTL9 RUNDC3B RYR1 SASH1 SAXO4 SAXO6 SCGB1A1 SCGB1D1 SCGB1D2 SEMA6A SERPINI2 SEZ6 SHROOM3 SIPA1L3 SIRPA SIRPB1 SIRT3 SKIDA1 SLC14A1 SLC15A2 SLC18B1 SLC1A2 SLC1A3 SLC20A2 SLC22A5 SLC24A4 SLC25A18 SLC27A1 SLC27A5 SLC38A3 SLC39A12 SLC41A1 SLC4A4 SLC52A3 SLC6A1 SLC6A11 SLC6A12 SLC7A10 SLC7A11 SLC8A1 SLCO1A2 SLCO1C1 SMAD9 SMARCA2 SNCAIP SNN SNTA1 SOHLH2 SOX21 SOX9 SPACA5 SPATA1 SPEF1 SRPK3 SSBP2 STK33 STON2 STOX1 SUMF2 SYTL4 TAS1R1 TEKT2 THRA TIGD3 TLE1 TMEM178A TMEM38A TMEM47 TMEM74 TMIE TMT1A TMTC2 TOB1 TOB2 TP53BP2 TRPM3 TSLIG3C TSNAXIP1 TSPAN3 TSPAN5 TTPA UBQLNL UGT2A1 UPP2 USHBP1 USP2 VPS13D VSIG1 VSX1 VWA3A WASF3 WDR49 WDR91 WFIKKN2 WFS1 YPEL3 YTHDC1 ZFYVE21 ZHX3 ZIC2 ZIC5 ZMAT1 ZMYND12 ZNF136 ZNF181 ZNF287 ZNF333 ZNF385A ZNF418 ZNF425 ZNF444 ZNF446 ZNF471 ZNF521 ZNF543 ZNF554 ZNF776 ZNRF3
Column: oncotarget-06-6267-s002.xlsx-140527_cd44Cutoff_txt-PAX6-M
Caption: length with each cell surface marker mRNA was used to build a coexpression module (**Table S1**)

Genes (377): AATF ABAT ACVR2B ADAMTS6 ADGRA3 ADGRG1 AGO1 AKAP8L ALKBH2 ALMS1 ANKRD13B ARHGEF10L ARID1A ARVCF ASCL1 ASPM AXIN1 B4GALNT4 BARD1 BBX BCAN BCHE BEND3 BEND7 BEST3 BRAT1 BRCA1 BRD3 BRD7 BRME1 BRPF1 BRWD3 BUD13 C14orf93 CASC3 CASK CBS CCDC14 CCDC15 CCDC28B CCDC77 CCDC97 CCND2 CCT3 CDC34 CDC7 CDCA7 CDK2AP1 CDKN1B CDKN2C CENPF CEP192 CHD4 CHD7 CHST10 CHST9 CKB CLCN2 CLN3 CLNS1A CPNE2 CPSF1 CRB1 CREB5 CREBBP CSNK1E CTNND2 CWC27 CXXC1 DAG1 DARS1 DBI DCAF7 DCLK2 DDR1 DHTKD1 DHX33 DHX38 DHX57 DHX9 DIPK1C DLL1 DNMT1 DUSP16 DVL3 EBF4 EEF1D EEF1G EHMT1 EHMT2 EIF4A3 ELAVL1 ELF2 ENAH ENKD1 EPC2 EPHB3 ESCO1 ETV1 EZH2 FAAP100 FADS2 FANCC FBL FBXO21 FGFBP3 FOXM1 FUS FXYD6 GAR1 GAS1 GCDH GIGYF1 GLCCI1 GNA11 GOLM1 GPKOW GPR161 GPT2 GTSE1 H2AX H3-3A H3C1 HAT1 HES6 HEY1 HIBCH HIRIP3 HMG20B HMGB2 HNRNPA1 HNRNPA3 HNRNPDL HNRNPH3 HNRNPK HNRNPU HTATSF1 ID4 IFT140 IGDCC3 IL17RD ILF3 INAVA INPPL1 INTS1 INTS9 IPO9 JADE1 KANK1 KANSL1 KAT6A KCNN3 KCTD3 KDM4B KEAP1 KHDRBS1 KHSRP KIAA1958 KIF15 KIF1B KIFC1 KIZ KLHL25 KMT5C KPNB1 KRI1 LAPTM4B LAS1L LIG1 LIMA1 LMNB1 LMNB2 LRIG1 LRP5 LRP6 LRRC45 LRRC8D LRRN1 LSM7 MAGED4B MCM3 MCM7 MCM8 MDC1 MED1 MED12 MED24 METRN METTL3 MEX3A MIDN MNS1 MORC2 MPST MSL2 MVB12A MYCN MYEF2 MYO10 NAA40 NASP NAV2 NBPF3 NBR1 NCAPD2 NCAPH NCOA6 NDE1 NELFA NES NEU4 NFATC3 NFIA NFIB NFIX NFKBIL1 NKIRAS2 NONO NOTCH1 NR2F1 NUMA1 NUP133 NVL OLIG1 OLIG2 PA2G4 PALB2 PARD3 PARP1 PATZ1 PAXIP1 PCDHGC3 PCGF2 PDE9A PHF19 PHF2 PHGDH PHLPP1 PIMREG PLEKHH3 PLXNB1 PNN POLDIP3 POLR2F POLR3GL POMT2 PPM1G PPP1R10 PPP1R14B PRKD1 PRPF38A PRPF6 PRR14 PRTG PSAT1 PSMF1 PTCH1 PTPN13 PTPRZ1 RAF1 RBM10 RCC2 RELA REPIN1 RFC1 RGL2 RGMA RHOBTB3 RING1 RNF40 RO60 SAFB2 SALL1 SALL2 SALL3 SAP130 SAPCD2 SARM1 SCAP SEMA6A SETD5 SETDB1 SF3B2 SHD SLC16A9 SMAD1 SMARCA4 SMARCA5 SMARCC1 SMARCC2 SMC3 SNRNP200 SOX11 SOX12 SOX2 SOX21 SOX4 SOX8 SOX9 SRRM2 SRSF1 SSRP1 STK33 SUZ12 SYNE2 TAB1 TAF15 TAF4 TAOK3 TARDBP TCEANC2 TCF12 TCF3 TCF4 TCF7L1 TGFBRAP1 THOC2 TIGD5 TIGD7 TIMELESS TMEM255A TMEM79 TMEM94 TOB2 TOP2A TOP2B TPR TRIM24 TRIM33 TSPAN3 TTC14 TTC28 TTYH1 TUFM TWNK TYK2 U2AF1 UBTF UBXN7 UHRF1 UNK UPF3B USP42 VEZF1 WDCP WDR75 WRAP53 XPO5 YBX1 ZBED3 ZBTB20 ZBTB39 ZC3H4 ZC3HC1 ZKSCAN2 ZNF100 ZNF212 ZNF219 ZNF22 ZNF227 ZNF24 ZNF318 ZNF326 ZNF384 ZNF397 ZNF398 ZNF462 ZNF598 ZNF608 ZNF629 ZNF660 ZNF696 ZNF74 ZNF775 ZRSR2 ZSCAN9 ZSWIM5
Column: oncotarget-06-6267-s002.xlsx-140527_cd44Cutoff_txt-SOX2-M
Caption: length with each cell surface marker mRNA was used to build a coexpression module (**Table S1**)

Genes (450): ABAT ABCA3 ACAD8 ACSBG1 ADGRA1 ADGRB1 ADGRB2 ADGRB3 ADGRF5 ADGRG1 ADGRL3 AGAP1 AIF1L AKAP7 AMER2 AMZ1 APBA2 APBB2 APC2 APCDD1 APPBP2 AQP4 ARC ARHGAP31 ARHGEF7 ARHGEF9 ARL8A ARMH4 ARNT2 ASCL1 ASIC1 ASIC4 ASTN1 ATAT1 ATCAY ATP13A4 ATP1B2 ATP6V0E2 ATP6V1G2 ATP9B B3GALT2 B3GAT1 BBOX1 BCAN BCHE BEX1 BMERB1 BRD7 BRINP2 BRINP3 BRSK2 BSN CA10 CACNG1 CACNG4 CACNG7 CADM2 CADM4 CAMSAP2 CASKIN2 CCND2 CDH10 CDH20 CELF3 CERS4 CHD7 CHRNB2 CIDEC CLASP2 CLDN5 CLEC14A CLEC4F CLIP2 CLIP3 CMTM1 CMTM5 CNP CNTFR CNTN1 CNTNAP5 COL20A1 COL9A2 CPNE2 CPNE5 CRB1 CREB5 CRMP1 CSPG5 CTCF CTNNA2 CTNND2 CTTNBP2 CXXC4 DACT3 DCLK2 DDR1 DGKB DGKI DIP2B DIPK1B DIPK1C DIRAS2 DISC1 DLL1 DLL3 DMAP1 DNAAF19 DNER DNM3 DPF1 DPP6 DSCAM DSCAML1 DSEL DUSP26 EBF4 EDNRB EFNB3 ELAVL3 ELAVL4 ENKUR ENOPH1 EPHB1 EPHB3 EPN2 ESAM ETV1 EXD2 FAIM2 FAM107A FAM110B FAM131B FAM181A FAM222A FBXL16 FCHSD2 FEZ1 FGF14 FGFBP3 FHL1 FIBIN FLRT1 FMN2 FRY FXYD6 FYN GAB1 GABBR1 GAL3ST3 GATM GCSH GDAP1 GDAP1L1 GDI1 GFAP GLDC GNG2 GNG7 GPM6A GPM6B GPR17 GPRC5B GRIA2 GRIA3 GRID1 GRIK4 GRM3 GSG1L GSTA4 GTF2I HABP4 HEPACAM HES5 HES6 HEY2 HIGD1B HIP1R HOPX HSDL1 ID4 IGSF11 IL17D INAVA ITPK1 JAKMIP2 KANK1 KAT2B KAT7 KBTBD6 KBTBD7 KCNA2 KCNC1 KCND2 KCNIP1 KCNJ10 KCNJ16 KCNN2 KCNQ2 KHDRBS3 KIAA1549 KIAA1958 KIF19 KLF15 KLHDC8A KLHL4 LAPTM4B LHFPL3 LHFPL4 LINGO1 LIPE LMO1 LMTK3 LRP1B LRP4 LRRC3B LRRC4B LRRC4C LRRN1 LRRTM1 LRRTM2 LRRTM3 LSAMP LUZP2 MAGI2 MAMLD1 MAP2 MAPK8IP1 MAPT MARCKS MARCKSL1 MASP1 MATN2 MATR3 MCF2L MEGF11 METRN MMD2 MMP16 MPPED2 MRFAP1 MRFAP1L1 MYH7 MYO10 MYT1 NACAD NALCN NANOS3 NAV1 NCALD NCAM1 NCAN NDRG2 NDRG4 NEU4 NKAIN3 NKAIN4 NKX2-2 NLGN1 NLGN3 NOL4 NOTCH1 NOTCH4 NOVA1 NOVA2 NPAS3 NPDC1 NPPA NRXN1 NRXN2 NSG2 NTNG2 NTRK2 NTRK3 NXPH1 OLFM2 OLIG1 OLIG2 OMG OPCML PACC1 PACRG PAPSS1 PATZ1 PCBP4 PCDH10 PCDH17 PCDH19 PCDH9 PCDHGC3 PDE4B PDE6D PDE9A PEA15 PGAP1 PHACTR3 PHLPP1 PHYHIPL PIANP PID1 PIK3C2B PIK3R1 PKNOX2 PLEKHB1 PLLP PLP1 PLPPR5 PLXNB1 PLXNB3 PMP2 PNMA2 PODXL2 POMGNT2 POMT1 PPP2R2B PRKD1 PSD2 PSME3IP1 PTN PTPRZ1 PURG QKI RAB3IP RALGPS1 RAP2A RAPGEF4 RASSF2 RBM4 RBM4B RBSN RFTN2 RFX4 RFXAP RGCC RHBDL3 RIC3 RIT2 RNF180 RNF20 ROBO4 RTKN RUFY3 RUNDC3A RUNDC3B S100B SALL2 SALL3 SARM1 SCAMP5 SCD5 SCG3 SCHIP1 SCN3A SCRG1 SEMA5A SEMA6A SEZ6L SHC3 SHD SHF SHISA4 SHROOM2 SIRT2 SLAIN1 SLC22A17 SLC24A3 SLC25A23 SLC29A4 SLC35F1 SLC52A3 SLC6A1 SLIT1 SLITRK2 SLITRK3 SMARCD3 SORCS3 SOX11 SOX21 SOX8 SPARCL1 SPIN3 SPINK7 SPSB4 SRGAP3 ST8SIA5 STMN4 STX1B SYT11 SYT17 TAFA5 TAOK3 TCEAL2 TCEAL5 TCF12 TCF4 THRA THTPA TLCD3B TMCC1 TMEM108 TMEM121 TMEM121B TMEM145 TMEM169 TMEM178A TMEM59L TMOD2 TMPRSS5 TNFRSF21 TNIK TNK2 TRAF4 TRIB2 TRIM9 TSC22D1 TSC22D4 TSPAN12 TSPAN3 TSPAN7 TTC9B TTLL1 TTYH1 TTYH2 TUB TUBB2B UBL3 UNC79 VASH1 VAX2 VSX1 VXN WASF3 WNK3 WSCD1 ZCCHC24 ZDHHC22 ZFP2 ZNF16 ZNF174 ZNF2 ZNF24 ZNF285 ZNF287 ZNF333 ZNF34 ZNF41 ZNF510 ZNF606 ZNF624 ZNF649 ZNF711
Column: oncotarget-06-6267-s002.xlsx-140527_cd44Cutoff_txt-OLIG2-M
Caption: length with each cell surface marker mRNA was used to build a coexpression module (**Table S1**)

Genes (547): AACS AARSD1 ABCA3 ACAP3 ACOT7 ACTB ACTL6B ACTR1A ADCK1 ADCY5 ADD2 ADGRB2 AGAP1 AGAP2 AGAP3 AMPD2 ANKRD13B ANKRD34A AP2A2 AP2B1 APBA2 APBB1 APLP1 AREL1 ARF1 ARF3 ARHGAP33 ARHGAP35 ARHGEF11 ARHGEF2 ARHGEF7 ARK2C ARPC5L ASRGL1 ATCAY ATL1 ATP2A2 ATP6V1B2 ATXN7L3 B3GALT6 B3GAT1 B4GALNT1 B4GALNT4 B4GALT2 BAG6 BAP1 BASP1 BCL11A BCL11B BCL7A BEX3 BHLHE22 BLCAP BLTP3A BMERB1 BMS1 BOP1 BRSK1 BRSK2 BSN BTBD9 BTRC BYSL C19orf47 C1orf216 C2CD4C CABP1 CACNB3 CALM3 CAMKK2 CAMKV CAMSAP3 CBX4 CBX6 CCDC28B CCDC92 CCM2 CCNF CCT3 CDC25A CDC42BPB CDCA5 CDK5R1 CDK5RAP1 CDKN2D CDT1 CELF3 CELF5 CELSR2 CELSR3 CEP170B CHGB CHRNB2 CIZ1 CKAP5 CKMT1A CLSTN3 CLTB CNP CNTROB CORO7 CRMP1 CSDE1 CSNK1E CSNK2A1 CTBP1 CTNNBL1 CTPS1 CTXN1 CYFIP2 DAB2IP DBN1 DBNDD1 DCTN1 DDX51 DEAF1 DENND4B DGKI DHX30 DHX38 DIRAS1 DISP2 DLG3 DLG4 DMAP1 DNAJB5 DNAJC7 DOHH DOK4 DOLPP1 DPF1 DPP3 DPYSL4 DRAXIN DSCAML1 DTD1 DTNB DUSP8 DVL1 DYNC1H1 E2F1 E2F3 EDC4 EEF1A2 EIPR1 ELAVL4 ELFN2 ENC1 ENO2 EPB41L1 EPHA10 EVI5L EVL F12 FAM110A FAM131B FAM89B FASN FAXC FBXL16 FBXO41 FEN1 FHOD3 FOXK2 FOXRED2 FSD1 FXR2 FXYD6 GABBR2 GAK GBF1 GDAP1L1 GDPD5 GFOD2 GIT1 GNA11 GNAZ GNB1 GNG2 GNG4 GOT2 GPAT4 GPR161 GPRIN1 GPS1 GRIPAP1 GRK6 GSK3A GTF3C1 GTSE1 HABP4 HAGH HARS1 HCFC1 HCN3 HECW1 HERC2 HES4 HGS HID1 HIF1AN HK1 HMGB3 HMGCR HMGCS1 HNRNPA0 HNRNPD HNRNPH3 HNRNPK HNRNPM HPCA HPCAL1 HR HSP90AA1 HSP90AB1 HSPA12A HTT ILF3 IMMT INA INCENP INTS1 JPH3 JPT1 KATNB1 KCNC1 KCNIP2 KCNK12 KCNN1 KCNQ2 KCTD17 KCTD2 KDM1A KHK KHSRP KIAA0408 KIAA1549 KIAA1549L KIF21B KIF26A KIF3C KIF5C KLC1 KPNA2 KPNA6 L1CAM LARGE1 LETM1 LHFPL4 LINGO1 LMNB2 LMTK1 LMTK2 LRCH1 LRFN2 LRFN3 LRFN4 LRP8 LRRC20 LRRC4 LRRC47 LRRC8B LSM4 MACO1 MAD1L1 MADD MAGI1 MAP1B MAP1S MAP2K2 MAP7D1 MAPK12 MAPK8IP1 MAPK8IP2 MAPT MARCKSL1 MARK2 MARK4 MAST1 MAST2 MDH2 MED22 MED24 MEIS3 MEX3D MFHAS1 MGAT3 MKRN1 MLF2 MLLT11 MMP15 MN1 MPP2 MRFAP1 MTMR9 MVB12B MYBL2 MYCN MYH10 NACAD NALF2 NCDN NCS1 NDRG3 NDUFS2 NECTIN1 NEDD4L NEIL2 NETO1 NF2 NGRN NIPA1 NKAIN1 NKIRAS2 NLGN2 NMNAT2 NOC2L NOLC1 NOMO1 NPLOC4 NPTXR NRXN2 NSD2 NSMF NUDC ORAI2 PACS2 PAFAH1B3 PAK3 PAK5 PALM PAQR4 PAQR9 PCBP4 PDCD11 PDE2A PDXP PDZD4 PFDN2 PGAM1 PGAP4 PGBD5 PGS1 PIANP PIK3R2 PIN1 PIP4K2B PITHD1 PITPNM1 PITPNM2 PJA1 PNMA1 PNMA6A PODXL2 POLA2 POLDIP2 POLR2A POLR3D POMGNT2 PPFIA3 PPIL2 PPM1G PPP1R14C PPP1R7 PPP1R9B PPP2R1A PPP2R5B PPP2R5D PREP PRG2 PRKAR1B PRRC2B PSMB5 PSMD3 PTGES2 PTOV1 PTPRN RAB11FIP3 RAB15 RAB33A RAB35 RAB3A RAB3C RAB40C RABGGTA RABL6 RAD23B RAD51D RAI1 RALGPS1 RANGAP1 RAPGEF1 RASGEF1C RBM15B REEP1 RETREG2 RHOBTB2 RIMS3 RIMS4 RIPOR1 RNF208 RNF220 RNFT2 RNPS1 RPS6KL1 RTN2 RTN3 RTN4R RUBCN RUNDC3A SAE1 SAPCD2 SART1 SBF1 SBK1 SEMA4C SEMA6B SEMA6C SFXN3 SGSM2 SGSM3 SH2D3C SH3BP4 SH3BP5L SHANK2 SHC3 SHD SHF SLC1A6 SLC25A22 SLC25A44 SLC27A4 SLC29A4 SLC66A2 SLC8A3 SMARCA4 SMG7 SMPD3 SNF8 SOX11 SOX4 SPG7 SPSB4 SPTBN2 SRCIN1 SREBF2 SRPK1 SSRP1 ST3GAL2 ST8SIA3 STIP1 STK25 STK32C STMN1 STMN3 STMN4 STX1B STXBP1 SUPT16H SV2A SYNGR1 SYNGR3 SYT3 SYT7 TBCB TBCD TCAF1 TCEAL5 TCF20 TEDC1 TERF2IP THY1 TLCD3B TMCC2 TMEFF1 TMEM121 TMEM121B TMEM169 TMEM250 TMEM8B TOP2B TOX3 TP53I11 TPM3 TPRN TRAP1 TRIM24 TRIM46 TSC2 TSR3 TTC7B TUBA1A TUBA1B TUBA1C TUBA3C TUBA3D TUBA4A TUBB TUBB2A TUBB2B TUBB3 TUBB4B TUBB6 TUBB8 TUBG1 TUBG2 TUBGCP2 TULP4 UBE2S UBR4 UNC13A URGCP USB1 USP11 USP22 USP5 USP7 VCP VGF VPS26B WASF1 WDR47 WDR82 WIZ WSB2 XPNPEP1 XPO6 YWHAB YWHAG YWHAZ ZC3H4 ZDHHC22 ZMYM3 ZMYND19 ZNF142 ZNF282 ZNF407 ZNF428 ZNF462 ZNF48 ZNF598 ZNF628 ZNF629 ZNF697 ZNF74 ZNF775 ZNRF1
Column: oncotarget-06-6267-s002.xlsx-140527_cd44Cutoff_txt-TUBB3-M
Caption: length with each cell surface marker mRNA was used to build a coexpression module (**Table S1**)

Genes (635): ABCC3 ACADS ACOT6 ACOX2 ACTA2 ACTB ACTN1 ACTN3 ADAM12 ADAM9 ADAP2 ADM ADSS1 AEBP1 AGTRAP ALOX5 ALOX5AP ALPK1 ANG ANGPT2 ANGPTL4 ANKRD35 ANO6 ANXA1 ANXA2 ANXA4 ANXA5 APH1B APLN APOBEC3C APOBEC3F APOBEC3G APOBR AQP1 AQP5 AQP9 ARAP3 ARHGAP18 ARHGAP9 ARID5A ARL4C ARL9 ARSJ ASL ATP6V0E1 ATRAID B3GNT5 BATF BBOX1 BCAP29 BCAT1 BCL2A1 BCL3 BDKRB2 BHLHE40 BIRC3 C1QA C1QB C1QC C1RL C1S C1orf162 C1orf54 C3 C5AR1 CA12 CA2 CA3 CALHM2 CALR CALU CAPG CARD19 CASP1 CASP4 CASP5 CAST CATSPER1 CAVIN1 CBR1 CCL2 CCR5 CD14 CD163 CD276 CD302 CD44 CD58 CD63 CD68 CDH6 CDKN1A CEBPD CEBPE CEP112 CFI CFLAR CHI3L1 CHI3L2 CHL1 CHMP2A CHRNA9 CHST2 CHST6 CIMAP3 CLCF1 CLDN23 CLEC5A CLIC1 CLIC4 CLU CMYA5 CNGA3 CNN3 COL3A1 COL4A1 COL4A2 COL5A2 COL8A1 COL8A2 COP1 COPZ2 COXFA4L3 CP CPQ CPVL CRB2 CROT CSRP1 CSTA CSTB CTBS CTSB CXCL10 CXCL14 CXCL16 CXCR4 CYB561D2 CYB5R1 CYP4V2 CYSTM1 CYTH4 CYTIP DBX2 DCTD DDIT4L DENND2A DENND2D DEPP1 DERL2 DES DHX58 DIRAS3 DNAAF5 DNAH9 DNAJB1 DNALI1 DOK1 DOK3 DOK5 DPP4 DPY19L1 DPYD DRAM1 DRG2 DSE DTX3L DUSP6 DYNLT3 DYRK3 ECHDC2 EDEM2 EFEMP1 EFEMP2 EHD2 EMILIN1 EMILIN2 EMP1 EMP3 EPCIP ETHE1 ETV7 EVA1B EVA1C EVC EVC2 EYA2 F13A1 F3 FABP5 FABP7 FAH FAM114A1 FAM181A FAM86B1 FAS FBLN5 FBXO17 FBXO32 FCGBP FCGR1A FCGR2A FCGR2B FCGR3A FCGRT FERMT3 FES FGF1 FHL3 FJX1 FKBP10 FKBP11 FKBP5 FKBP9 FLNC FMOD FNDC4 FOSL2 FPR1 FSTL1 FUCA2 FZD7 G0S2 GADD45A GADD45B GALM GALNT2 GATM GBP1 GBP2 GBP5 GDF15 GDPD2 GGCX GGN GIMAP2 GLB1 GLMP GLRX GMFG GNA12 GNG12 GNG5 GPR84 GPX1 GSTK1 GYS1 HAMP HCST HEBP1 HEBP2 HEXA HMOX1 HPS3 HRH1 HS3ST3B1 HSPA5 HSPA6 HSPB1 HVCN1 IBSP ICAM1 ICAM3 IDUA IFI30 IFITM2 IFITM3 IFNAR1 IFNGR2 IGDCC4 IGFBP2 IGFBP5 IGFBP7 IKBIP IL13RA1 IL17RC IL1RAP ILK INKA1 IQGAP1 IRF2 IRF7 ISG20 ITGA5 ITGA7 ITGB2 ITGB4 ITPKC ITPRID2 JUNB KCNE4 KCNMB1 KCTD12 KDELR1 KDELR2 KDELR3 KHNYN KLHDC8A LAIR1 LAMA2 LAMB2 LAMTOR2 LAP3 LAPTM5 LATS2 LCE1A LCP2 LCTL LGALS1 LGALS3 LHFPL2 LIF LILRB1 LILRB2 LILRB3 LIMS1 LITAF LMNA LMO2 LOX LOXL1 LRP1 LRP10 LRRC25 LSP1 LTBP1 LTF LY96 LYN MAFF MAN1C1 MAOB MAP3K20 MAP3K6 MAP3K7CL MARCO MCC MCFD2 MCL1 MCUB MDK MEOX2 METRNL MGAT1 MGST2 MICALL2 MLC1 MMAA MMP7 MNMIP1 MOXD1 MR1 MRC2 MSN MSR1 MT1B MT1E MT1G MT1H MT1M MT1X MT2A MT3 MTHFS MTMR11 MVP MXRA8 MYBPH MYL9 MYO1E MYO1F MYOF NAGLU NAMPT NCF1 NCF2 NDFIP1 NECTIN2 NEK6 NES NFKBIZ NIBAN1 NMI NNMT NOD1 NPC2 NPL NPNT NR2E1 NSUN7 NUDT22 OCIAD2 OGFRL1 OPLAH OSBPL3 OSMR PAMR1 PARP9 PARVG PCSK5 PDGFA PDIA4 PDLIM4 PDPN PDZK1IP1 PEPD PGLS PHF11 PHLDA3 PI3 PIGB PLA2G2A PLA2G5 PLAAT3 PLAAT4 PLAU PLAUR PLB1 PLEK2 PLEKHA4 PLEKHF1 PLEKHG1 PLIN3 PLK3 PLOD2 PLP2 PLS3 PLSCR1 PLTP PMFBP1 PMP22 POLD4 POSTN PPCS PPIC PPM1M PPP1R3B PRDX6 PROCR PSMB10 PSMB8 PSRC1 PTGFRN PTN PTX3 PYGL RAB20 RAB32 RAB34 RAB36 RAB42 RARRES2 RBMS1 RBP1 RCAN1 RDH10 RDH5 RELB REXO2 RGS1 RHOC RHOJ RHPN2 RIN3 RIPK1 RNASE2 RNASE3 RNASE4 RNF135 RRAS RRP8 RUBCNL S100A10 S100A11 S100A13 S100A16 S100A4 S100A6 S100A8 S100A9 SAA1 SAA2 SAMD4A SAMD9L SASH3 SAT1 SCIN SDSL SEC24D SERPINA3 SERPINB1 SERPINB6 SERPINB8 SERPINE1 SERPING1 SERTAD1 SERTAD3 SFRP4 SFT2D2 SGSH SH2D4A SH3BP2 SH3GLB1 SHOX2 SHROOM3 SIGLEC7 SIGLEC9 SIL1 SIPA1L1 SLAMF8 SLC11A1 SLC12A9 SLC15A3 SLC16A3 SLC1A3 SLC25A20 SLC27A3 SLC2A10 SLC2A5 SLC35D1 SLC35G2 SLC38A6 SLC44A3 SLC47A2 SLC49A3 SLC4A3 SLC66A3 SLC7A7 SLC8B1 SMIM3 SMO SMUG1 SNX21 SOCS3 SOD2 SP110 SP140 SPARC SPATA6 SPOCD1 SPP1 SPRY1 SPRY2 SPRY4 SQOR SRPX SRPX2 SSH3 SSR3 STAB1 STAT3 STEAP3 STK17A STX11 SUMF1 SWAP70 SYTL3 TAGLN TAGLN2 TCEA3 TCIM TCIRG1 TCTN1 TEAD3 TFCP2L1 TGFB2 TGFB3 TGFBI TGIF1 THEMIS2 TIMP1 TIMP2 TLR2 TMBIM1 TMBIM6 TMCO4 TMEM147 TMEM150A TMEM154 TMEM158 TMEM176A TMEM176B TMEM205 TMEM248 TMEM51 TMEM71 TMT1B TNC TNFAIP3 TNFAIP6 TNFRSF10B TNFRSF10C TNFRSF12A TNFRSF14 TNFRSF1A TNFSF13B TPP1 TRADD TREM1 TREM2 TRIM14 TRIM21 TRIM22 TRIM38 TRIM47 TRIM5 TRIM6 TRIP4 TRIP6 TSPO TTC12 TTC7A TWSG1 TXNDC15 TXNDC17 UBE2H UNC93B1 UPP1 VAMP5 VASN VDR VEGFA VIM VWA1 WDR1 WWTR1 XKR8 YBX3 YIPF1 ZFP36 ZFP36L2 ZNF217 ZNF480 ZNF524 ZYX
Column: oncotarget-06-6267-s002.xlsx-140527_cd44Cutoff_txt-YKL40-M
Caption: length with each cell surface marker mRNA was used to build a coexpression module (**Table S1**)

Genes (29): ATAT1 CASK CDC7 CHD7 CRMP1 CXXC4 DCX DGKI GNG4 GPR17 HOXD3 INAVA JPT1 KLRC3 LPAR4 MARCKS MYT1 PDE10A PLAAT1 PPM1E RNFT2 SCN3A SOX11 SOX4 TOP2B TOX3 ZNF184 ZNF510 ZNF711
Column: oncotarget-06-6267-s003.xlsx-cd133PN_txt-CD133-Proneural
Caption: CD133-M and PN signatures was also significant at 31 genes (p-value 8.6e-16, hypergeometric test) (**Table S2**)

Genes (103): ACP3 ADAM12 ALDH3B1 ALOX5 ANXA2 ARPC1B BATF BDKRB2 C5AR1 CASP4 CASP5 CAST CCR5 CD14 CDCP1 CEBPB CLCF1 CLEC2B COL8A2 CSTA CTSB CTSC CYTH4 CYTIP DAB2 DCBLD2 DOK3 DSE ELF4 FCGR2A FCGR2B FES FNDC3B FPR3 GCNT1 HEXA HEXB IFI30 IL15RA IL1R1 IL4R IQGAP1 ITGA5 ITGB2 LAIR1 LAPTM5 LCP1 LHFPL2 LILRB2 LILRB3 LOX LRRFIP1 LY96 MAFB MFSD1 MGAT1 MSR1 MVP MYOF NCF2 NOD2 NPC2 NRP1 P4HA2 PLAU PLAUR PLK3 POLD4 PTPN22 RAB27A RAC2 RBMS1 RELB RRAS S100A11 S100A4 SAT1 SERPINE1 SFT2D2 SHC1 SIGLEC7 SIGLEC9 SLC10A3 SLC11A1 SLC16A3 SQOR SRPX2 ST14 TCIRG1 TGFBI TGFBR2 THBD THBS1 THEMIS2 TIMP1 TLR2 TNFAIP3 TNFAIP8 TNFRSF1B TRADD VDR WIPF1 WWTR1
Column: oncotarget-06-6267-s003.xlsx-cd133PN_txt-CD44-Mesenchymal
Caption: CD133-M and PN signatures was also significant at 31 genes (p-value 8.6e-16, hypergeometric test) (**Table S2**)

Genes (93): ACP3 ADAM12 ANXA2 ARPC1B BATF BNC2 CASP4 CASP5 CDCP1 COL1A1 COL1A2 COL5A1 COLGALT1 CTSA CTSB CTSC CTSZ CYTH4 DAB2 DOK3 DSE ELF4 ENG FES FHOD1 FMNL1 FNDC3B FPR3 FURIN FXYD5 GCNT1 GRN HEXB IFI30 IL4R ITGA4 ITGA5 ITGB2 LAMB1 LAPTM5 LCP1 LCP2 LHFPL2 LOX LRRFIP1 LTBP2 MAFB MAN1A1 MAN2A1 MAN2B1 MAPK13 MFSD1 MGAT1 MVP MYH9 MYO1F NCF4 NRP1 P4HA2 PLAU PLAUR PROCR PTGER4 PTPN6 RAB27A RAC2 RBMS1 RELB RHOG RRAS S100A11 SH2B3 SHC1 SIGLEC7 SLC10A3 SLC16A3 SQOR SRPX2 ST14 STXBP2 TCIRG1 TES TGFBI TGFBR2 THBD THBS1 THEMIS2 TIMP1 TNFRSF1B TRADD VDR WIPF1 WWTR1
Column: oncotarget-06-6267-s003.xlsx-cd133PN_txt-CD15-Mesenchymal
Caption: CD133-M and PN signatures was also significant at 31 genes (p-value 8.6e-16, hypergeometric test) (**Table S2**)

Paper: PMC4467436 (part 2 of 2)
